Source: Rummagene, which extracts columns of genes from supplementary tables. Genes are given as human symbols even where the study used another organism, and not in the table's order.

Genes (32): CELSR1 CELSR2 DKK1 DKK4 FZD1 FZD10 FZD2 FZD3 FZD4 FZD5 FZD6 FZD7 FZD8 FZD9 KRT19 SFRP2 SFRP5 TCF3 TCF4 TIMP1 TIMP2 TIMP3 TLE2 TLE4 VANGL1 VANGL2 WNT1 WNT11 WNT2 WNT2B WNT4 WNT9B
Column: DataSheet_1.docx-0-Genes
Caption: GAPDH and cytokeratin 19 (CK19) as an internal control. Primer sequences are available in **Table S1**  Click here for additional data file

Paper: PMC9372913
